Source: Rummagene, which extracts columns of genes from supplementary tables. Genes are given as human symbols even where the study used another organism, and not in the table's order.

Genes (201): AKAP1, AKAP12, ALDH6A1, ALDOC, AMT, ANKZF1, AQP4, ATP1A2, ATP1B2, ATP6V0A1, BCS1L, BEX1, BEX2, BIN1, BTBD8, C1QBP, CALCOCO1, CAMK2N1, CBX4, CDC42EP4, CDR2, CELSR2, CHCHD7, CITED2, CLSTN3, CLU, CNOT3, CNP, COL9A2, COPS6, COPS8, COQ10A, COQ9, COX5B, CP, CRYAB, CYB5D1, CYB5R1, CYB5R2, CYCS, CYP4V2, DDB1, DDX41, DHPS, DIRAS1, DLG4, DMAP1, DNAJB2, DNAJC19, DNALI1, DPM3, DTX3, DUS3L, ECHDC2, EIF2B4, ENPP5, EPM2AIP1, FABP7, FAM50A, FRZB, FZD5, GABARAPL1, GAS1, GBA2, GDF11, GLUL, GNGT2, GPR37, GPX3, GRINA, GRIPAP1, GSPT2, HACL2, HES1, HIRIP3, HK2, HMBS, HMGB2, HMGN1, HRAS, HSPA1A, HSPA1B, IFT172, ING2, ISCA2, ITGB4, ITM2C, JUN, KBTBD7, KCTD6, KLHL11, LDOC1, LENG8, LHX2, LRRC24, LSM14B, MAB21L1, MADD, MAN2A2, MAP1A, MDC1, MFGE8, MLYCD, MRPL40, MRPS26, MRPS34, MTA2, MYL5, MYO7A, NAP1L2, NAT9, NDN, NDUFS8, NGFR, NR2E1, NRBP2, PAF1, PARP2, PBX2, PCBP4, PCGF1, PCMTD2, PCNA, PDHB, PDRG1, PEBP1, PFKFB2, PGAM1, PITPNM1, PJA1, PLEKHA7, PLEKHB1, PLP1, PNMA1, PNMA2, POLD2, POLE4, POLR2C, PRDX2, PRMT1, PRNP, PRPF8, PSRC1, PTGDS, R3HCC1, RARRES2, RASSF2, RGN, RND2, RNF167, RNF187, RPAIN, RPUSD3, SAFB2, SBDS, SDC4, SEMA3B, SENP3, SERPINF1, SLC25A28, SLC25A29, SLC4A3, SLC6A6, SLC6A8, SOX9, SPRY2, SPTAN1, SRRM2, ST3GAL5, STAC2, STK35, SYT11, TBCC, TCEAL2, TF, TFPI2, TIGD2, TIGD6, TIMM22, TMED4, TMEM106C, TOB1, TOB2, TP53INP2, TSPYL2, TSPYL4, TSPYL5, TUBB2B, UBQLN2, UCHL1, UCKL1, USP21, VEGFA, ZFYVE19, ZMYND19, ZNF334, ZNF418, ZNF543, ZNF576, ZNF629, ZNF671
Column: 13098_2025_1899_MOESM3_ESM.xlsx-Module_gene_of_brown-ABCF1

Genes (767): ABI3, ACTA2, ACTB, ACTG2, ACVRL1, ADAM28, ADAMTS9, ADORA3, AEBP1, AIF1, ALCAM, ALDH1L2, ALOX5AP, ANGPT2, ANKRD1, ANLN, ANXA1, ANXA2, AP2S1, APBB1IP, APEX2, APLN, APOBEC3C, APOC1, APOL1, APOL3, APOL6, AQP1, ARF4, ARHGAP15, ARHGAP18, ARHGAP30, ARHGAP9, ARHGDIA, ARHGDIB, ARL11, ARL4C, ARMCX6, ARPC5, ARRDC4, ARSJ, ART4, ASF1A, ASPM, ASPN, ATF5, ATP8B1, B2M, B3GNT7, BACE2, BCL10, BCL2A1, BCL6B, BGN, BIN2, BIRC3, BST1, BTG2, BTG3, BTN3A2, BTN3A3, BUB1, C1QA, C1QB, C1QC, C3, C3AR1, C5AR1, C7, CALD1, CALU, CAPG, CARD6, CASP1, CASP4, CCL2, CCL3, CCL5, CCL8, CCNB2, CCND1, CCR1, CCR2, CCR5, CD109, CD14, CD151, CD163, CD180, CD1C, CD2, CD247, CD248, CD28, CD300A, CD302, CD33, CD34, CD37, CD3D, CD3E, CD3G, CD4, CD40, CD40LG, CD44, CD48, CD52, CD53, CD55, CD58, CD69, CD74, CD83, CD84, CD86, CDC20, CDC50B, CDCA4, CDH11, CDH13, CDH5, CDH6, CDK6, CDKN1A, CDKN2A, CDKN2B, CEBPA, CENPF, CEP55, CFH, CHEK1, CHST11, CHST7, CISH, CKS2, CLDN1, CLDN5, CLEC11A, CLEC12A, CLEC14A, CLEC2B, CLEC2D, CLEC4A, CLEC5A, CLEC7A, CLIC1, CMKLR1, CNN2, COL12A1, COL14A1, COL15A1, COL1A1, COL1A2, COL3A1, COL4A1, COL4A2, COL5A1, COL5A2, COL6A1, COL6A2, COL6A3, COL8A1, CORO1A, CORO1C, CPVL, CRIP1, CRIP2, CSF3R, CSK, CSPG4, CSRP1, CST1, CTHRC1, CTSB, CTSC, CTSL, CTSS, CX3CR1, CXCL10, CXCL12, CXCL16, CXCL9, CXCR4, CXCR6, CYBA, CYP2R1, DAB2, DACT1, DAPP1, DBNDD2, DCN, DEF6, DENND2D, DENND3, DEPDC1, DLC1, DLL4, DOCK10, DOCK11, DOCK2, DOK3, DPEP2, DPYD, DUSP1, DUSP6, DYNLT1, ECM1, ECM2, EDNRA, EFEMP1, EFEMP2, EFHD2, EFNA1, EID2B, ELK3, ELL2, EMILIN1, EMILIN2, EMP3, ENC1, ENG, ENTPD1, EOMES, EPSTI1, ESAM, ESM1, ETS1, ETS2, ETV6, EVI2A, EVI2B, EXTL2, F13A1, F2R, F2RL3, FAM43A, FAM89B, FAP, FAS, FASLG, FBLN2, FBN1, FCER1G, FCGBP, FCGR1A, FCGR2A, FCGR2B, FCGR3A, FGD2, FGL2, FGR, FHL3, FHOD1, FKBP10, FLI1, FLNA, FLNC, FMNL3, FMO2, FMO3, FMOD, FN1, FNDC1, FOLR2, FOSL2, FOXL1, FSCN1, FSTL1, FSTL3, FTL, FUT4, FXYD5, FZD4, GAB3, GALNT5, GAS2L3, GATA6, GBP1, GBP2, GBP3, GBP4, GBP5, GGH, GIMAP1, GIMAP2, GIMAP4, GIMAP6, GIMAP7, GIMAP8, GJC1, GLA, GLIPR1, GMFG, GNAI2, GNB4, GNG11, GNG5, GPR132, GPR174, GPR34, GPR65, GPSM3, GPX1, GPX7, GRAP2, GREM1, GRN, GRPEL2, GSTO1, GYPC, GZMA, H3C2, H3C3, HAVCR2, HBEGF, HCK, HCLS1, HDHD3, HECA, HEYL, HHEX, HIC1, HIGD1B, HK3, HLA-A, HLA-C, HLA-DMB, HLA-DOA, HLA-DPA1, HLA-DPB1, HLA-DQA1, HLA-DQA2, HLA-DQB1, HLA-DRA, HLA-E, HLA-F, HMGB3, HMMR, HMOX1, HSPB1, HSPG2, HTATIP2, ICAM1, ICAM3, ICOS, ID3, IDH2, IER3, IER5L, IFI16, IFI27, IFI44, IFI44L, IFI6, IFIH1, IFIT2, IFIT3, IFITM1, IGFBP2, IGFBP3, IGFBP4, IGFBP7, IGSF6, IL10RA, IL18RAP, IL1B, IL2RG, IL32, IL4R, IL7R, INHBB, IQGAP1, IRAK3, IRF1, IRF8, ISG15, ISLR, ITGA1, ITGA4, ITGA5, ITGAL, ITGAM, ITGAV, ITGAX, ITGB1, ITGB2, ITGBL1, ITPKB, IVNS1ABP, KCNE3, KCNJ8, KCNK6, KCTD12, KDELR3, KIAA0040, KIAA1755, KIF11, KLF10, KLF2, KLF4, KRT14, KRT18, KRT19, KRT7, KYNU, LAIR1, LAMA4, LAMB1, LAMC1, LAPTM5, LAX1, LAYN, LBR, LCP1, LCP2, LEF1, LGALS1, LILRB3, LMCD1, LOX, LPP, LRRC17, LRRC25, LRRC32, LST1, LUM, LXN, LY86, LY96, LYL1, LYZ, MAD2L1, MAF, MAFB, MAP3K11, MAP3K8, MARCO, MBNL1, MCAM, MFAP5, MFNG, MGAT4A, MGP, MICAL2, MKI67, MLKL, MMP1, MMP19, MMP9, MPEG1, MRC1, MS4A4A, MS4A6A, MS4A7, MSN, MSR1, MTHFD2, MX1, MX2, MXRA5, MYADM, MYC, MYD88, MYH9, MYL9, MYO1B, MYO1G, NCF2, NES, NFE2L3, NFKB2, NID1, NID2, NLRP3, NMI, NNMT, NOTCH3, NOX4, NPL, NPM3, NR2F2, NRN1, NRP1, NT5DC2, NTN4, NUAK1, OAS2, OLFML1, OLFML2A, OLFML2B, OLR1, OSBPL3, OSM, OSMR, OXTR, P2RY13, PALLD, PANX1, PAPPA, PAPSS2, PARP12, PARP14, PARVG, PCDH10, PCDH18, PDGFB, PDGFC, PDGFRB, PEAR1, PECAM1, PELI1, PFN1, PGF, PGLS, PIK3CG, PLA2G7, PLAU, PLAUR, PLEK, PLK2, PLK3, PLN, PLOD1, PLOD2, PLOD3, PLP2, PLS3, PLSCR1, PLVAP, PLXND1, PMAIP1, POLD4, PON2, POSTN, PPIC, PPM1M, PPP1R14B, PRELP, PRKCH, PRND, PRRT2, PRRX1, PRSS23, PSMB10, PSMB8, PTAFR, PTGER4, PTGIS, PTGS1, PTGS2, PTPN22, PTPN6, PTPN7, PTPRC, PTPRCAP, PTPRE, PTTG1, PXDN, PYCR1, PYHIN1, RAB20, RAB31, RAB32, RAB3B, RAB7B, RAC2, RAD51AP1, RAP2B, RBMS1, RCN3, RCSD1, REXO2, RGS1, RGS10, RGS19, RGS2, RGS4, RHOG, RHOJ, RNASE6, RNASEH2A, RND3, RNF125, ROBO4, RRM2, S100A10, S100A11, S100A16, S100A4, S100A6, SAMD3, SAMD9, SAMD9L, SCIN, SCUBE3, SDCBP, SEC24D, SELL, SELPLG, SEMA3C, SERPINA1, SERPINE1, SERPINE2, SERPINH1, SERTAD1, SERTAD4, SFT2D1, SH2D1A, SH3BGRL3, SHANK3, SHKBP1, SIGLEC10, SIGLEC9, SIRPB2, SIX4, SKAP1, SLA, SLAMF6, SLAMF8, SLC11A1, SLC1A5, SLC25A37, SLC2A5, SLC31A2, SLC35B3, SLC38A2, SLC39A1, SLC40A1, SLC43A3, SLCO2B1, SLFN11, SLFN13, SLFN5, SLITRK4, SNAI2, SOCS2, SOCS3, SOX11, SP100, SPA17, SPARC, SPI1, SPN, SPRED1, SPRY4, SPSB1, SQLE, SRGN, SRM, SRPX2, ST3GAL6, ST8SIA4, STAB1, STARD13, STARD4, STAT4, STAT6, STC2, STIL, STK17B, STK38L, STX11, SUCNR1, SULF1, SWAP70, SYDE1, SYK, TAGAP, TAGLN, TAP1, TAX1BP3, TBC1D2, TBX15, TBX18, TCF19, TFPI, TGFB1I1, TGFB2, TGFBI, TGFBR1, TGFBR2, THBD, THBS1, THBS2, THY1, TIE1, TIMP1, TINAGL1, TIPE1, TIPE2, TLN1, TLR2, TLR3, TLR4, TLR7, TLR8, TM4SF1, TM6SF1, TMEM106A, TMEM123, TMSB10, TMSB4X, TNC, TNFAIP2, TNFAIP6, TNFAIP8, TNFRSF10B, TNFRSF10C, TNFRSF10D, TNFRSF11B, TNFRSF12A, TNFRSF1A, TNFRSF1B, TNFSF10, TNFSF13B, TNFSF18, TNFSF4, TNFSF8, TOP2A, TP53I3, TPM1, TPM2, TPM4, TPX2, TRADD, TRAF3IP3, TRAF5, TRAM2, TREM1, TREM2, TRIM21, TRIM22, TRIM38, TTK, TUBB6, TYMS, TYROBP, UACA, UBD, UCP2, UFM1, UGCG, UTRN, VAMP5, VAMP8, VCAM1, VEGFC, VGLL3, VNN2, VSIG4, VWA1, VWF, WIPF1, WNT5A, XAF1, XBP1, ZC3H12A, ZC3HAV1, ZDHHC12, ZFP36L1, ZFP36L2, ZNF217, ZNF469, ZNF597, ZWINT, ZYX
Column: 13098_2025_1899_MOESM3_ESM.xlsx-Module_gene_of_turquoise-A2M

Paper: PMC12341235
